Paper: PMC12147603
Gene lists read by software from the paper's tables and supplementary files (Rummagene). Names were converted to human gene symbols, whatever the organism studied; row order is not kept.

Column: mmc1.docx-0-Gene
Genes (9): GAPDH, COL1A1, CCL2, IL10, IL13, IL6, MMP12, IL1B, SMAD3
